Paper: PMC3573097
Source: Rummagene, which extracts columns of genes from supplementary tables. Genes are given as human symbols even where the study used another organism, and not in the table's order.

Column: pgen.1003253.s028.xlsx-GBM_IHC-Table_S10_Summary_of_Human_Protein_Atlas_data_adapted_from_www_proteinatlas_org; pgen.1003253.s028.xlsx-brain_IHC-Table_S10_Summary_of_Human_Protein_Atlas_data_adpated_from_www_proteinatlas_org; pgen.1003253.s028.xlsx-cell_line_IHC-Table_S10_Summary_of_Human_Protein_Atlas_data_adpated_from_www_proteinatlas_org
Caption: and/or elevated gene or protein expression in GBMs (see Text S1, Tables S9 and **S10**)  Summary of Human Protein Atlas data adapted from www.proteinatlas.org. Genes highlighted in italics show notable upregulation in the indicated cells and tissues, as assessed by IHC.(XLSX)  Click here for additional data file
Genes (9): NRBP1, CDK7, RIOK2, CDK9, TNK1, TNK2, NRBP2, STK17B, NUAK1
